Gene lists read by software from the paper's tables and supplementary files (Rummagene). Names were converted to human gene symbols, whatever the organism studied; row order is not kept.

Genes (23): BCL6, CCR8, CD19, CD2, CD3D, CD3E, CD8A, CD8B, CTLA4, CXCL13, FOXP3, GATA3, GZMB, IL13, IL17A, IL21, LAG3, STAT1, STAT3, STAT4, STAT5A, STAT5B, STAT6
Column: fmolb-08-648752.nxml--Gene_markers
Caption: Similarly, as shown in **Table 3**  Correlation analysis between PERK and related gene markers of adaptive immune cells in TIMER in BRCA, HNSC, and THCACD8ACD8BCD3DCD3ECD2CD19CD20 (MS4A1)CD138 (SDC1)CD23 (FCER2)T-bet (TBX21)STAT4STAT1IFN-γ (IFNG)TNF-α (TNF)GATA3STAT6STAT5AIL13BCL6IL21CD278 (ICOS)CXCL13STAT3IL17AFOXP3CCR8STAT5BTGFβ (TGFB1)CD25 (IL2RA)PD-1 (PDCD1)CTLA4LAG3TIM-3 (HAVCR2)GZMB

Paper: PMC8085429
